Source: Rummagene, which extracts columns of genes from supplementary tables. Genes are given as human symbols even where the study used another organism, and not in the table's order.

Genes (39): ACAN, AIP, ALB, AKT1, ABCG1, ANGPTL4, APC2, ABCC8, ALMS1, AKR1C2, AKT2, APC, ACBD7, AMH, AMHR2, ABCG8, APOA5, ACVR1B, ABCA1, ACVRL1, AGPAT2, AP2S1, AIRE, ABCG5, ABCD1, APOA1, AKR1C3, ADAMTS16, AKR1C4, ANKRD11, ADAMTS17, ADAMTS10, ACP5, ACADVL, ALPL, AAAS, AGL, ADAMTS19, AGRP
Column: DataSheet1.pdf-0-A2ML1

Genes (38): EIF4G2, ENTREP1, DND1, FAM111A, EMX2, DNMT3A, EN1, EIF2AK3, FAM20C, EP300, ERCC2, EIF4ENIF1, EVC2, DMRT2, DPF2, DYRK1A, EIF2B5, DNAJC15, DUOX2, DUOXA2, ESR1, DMXL2, FANCG, DYRK1B, DNA2, EPAS1, EIF2B2, EZH2, EVC, ERCC1, FANCC, FANCA, DUSP6, DMRT1, EGLN1, EBF2, ENPP1, FANCL
Column: DataSheet1.pdf-0-DMP1

Genes (39): LIN28B, LDLR, MAMLD1, MAP2K1, LHX4, LHCGR, LZTR1, MATN3, P3H1, LHX8, LCMT1, LTBR, LEPR, LHX3, LRP5, MAP3K4, LARS2, LIPC, LHX9, LMNA, LEF1, LHX1, LTBP2, MAP3K1, LPL, LMF1, MAP2K2, LIPE, LTBP3, LMNB2, MAGEL2, LDLRAP1, MAP4, LEP, MBTPS2, MAX, KRAS, LGR5, LCAT
Column: DataSheet1.pdf-0-KMT2D

Genes (39): SENP1, SDHA, RSPO1, RNPC3, RFX6, RASA2, SDHAF2, SCARB1, SALL4, RPS6KA3, RSPO2, SDHC, ROR2, RBM28, RNF216, SGO2, SERPINH1, RAD21, SCNN1A, RAD51B, RBBP8, SEC24D, RAF1, SDHB, RRAS, SCNN1B, RET, SECISBP2, SEMA3E, SERPINF1, SAMD9, SHANK3, REC8, SEMA3A, RIT1, SH2B1, SEMA7A, SCNN1G, SDHD
Column: DataSheet1.pdf-0-RAC1

Genes (42): BLM, AREL1, BAP1, ARFGAP3, BMP15, AR, BBS5, AQP2, ARMC5, APOC2, BCL2, ATM, ATRX, BLK, BBS1, ARID1A, APOC3, ARID1B, ARNT2, ARX, BBS9, BCL2L2, AVP, APPL1, ATG9A, BBS12, ATP1A1, ATR, BBS7, BBS2, BBS10, ARL6, ATG9B, BMP1, ATRIP, BMP2, BBS4, APOE, ATG7, AXL, AVPR2, ATP2B3
Column: DataSheet1.pdf-1-APOB

Genes (42): FH, FEZ1, FBLN2, FGFR1, FBN1, FGF23, FGD1, FBN2, FLRT3, FOXO1, FOXO4, GADD45G, FOXA2, GCG, FRAT1, FBP1, GCM2, FEZF1, GDF5, FST, FMR1, GALNT3, FGFR3, FLNB, FOXL2, FKBP10, FSHR, FIBP, FIGLA, G6PC1, GATA4, FKBP4, FOXP3, FOXO3, FGF8, GATA6, GATA3, FGFR2, GCK, FGF17, FMN2, FGF9
Column: DataSheet1.pdf-1-FANCM

Genes (42): MRAP, MKRN3, NIPBL, MEN1, MED12, NANOS2, NCOA3, NBN, MSH5, MEI1, NEUROD1, NF2, NEUROG3, MNX1, MSH2, NBR1, NCOA2, MSH6, NCOA1, MKKS, MCM4, NCOA4, MET, MSH4, MC4R, NFKB2, MECP2, MLH3, NANOS1, MCM9, MLH1, NF1, MCM8, MSX1, NFIX, MOS, NDUFB3, MTHFR, NANOS3, MFN2, MRPS22, NIN
Column: DataSheet1.pdf-1-MC2R

Genes (42): SLC29A3, NHERF1, SMC3, SOHLH2, SHOX, SMAD5, SOCS2, SLC15A4, SOS2, SOHLH1, SLC37A4, SOX3, SOS1, SLC34A3, SLC26A2, SMAD4, SOX2, SHOC2, SMC1A, SMARCA4, SOX7, SOST, SLC16A1, SMC1B, SLC19A2, SIX4, SMARCB1, SOX13, SLC5A5, SMAD1, SIRT1, SNURF, SLC26A4, SOX10, SMARCE1, SNRPN, SLC20A1, SLC34A1, SIX1, SIM1, SLC2A2, SLC16A2
Column: DataSheet1.pdf-1-SHH

Genes (41): BRCA1, CPAP, CDON, CACNA1D, BTK, CDC25B, CAV1, CDC73, CEP152, BMPR1B, CBL, CC2D2A, CARTPT, BMPR2, BSCL2, BRSK1, CCDC141, BRCA2, CADM1, BMP8B, CCDC8, CDKN2B, CASR, CDC6, CDH2, CEL, CDT1, CDK2, CASP8, BRWD1, CDKN2C, CBLN1, BRAF, CDKN1C, CBS, CBX2, CAMK1D, CDKN1B, CACNA1H, CDKN1A, BNC1
Column: DataSheet1.pdf-2-BMP4

Genes (42): GPR83, GPC3, GPD1, GHSR, GNA11, GLI2, GSK3B, GPR161, GRB10, GPIHBP1, GHRL, GDNF, GNAS, GTF2I, GLUD1, HELQ, HFM1, GPR68, GLI3, GPR3, GH1, GHR, ADGRG1, HABP2, GNRHR, GHRHR, HDAC8, HHAT, HESX1, GPR101, H6PD, GJA4, GHRH, GJA1, GPBAR1, GNRH1, GTF2F1, HHIP, GLIS3, HARS2, GYS2, HADH
Column: DataSheet1.pdf-2-GDF9

Genes (41): NOBOX, OBSL1, PAX4, PAX6, OSTM1, NOS3, P4HB, NPR3, NRAS, NOTCH2, PCK1, OTX2, NR0B2, PAX8, NSMF, NR0B1, OTUD4, NR3C1, OLAH, NPFFR1, NNT, NRIP1, PAPPA2, ORC1, ORC6, ORC4, NUP107, PCSK1, PC, NR2F2, NR5A1, NRXN1, NOTCH1, PAPPA, NPR2, PAPSS2, NSD1, NPPC, PCNT, NR3C2, P3H1
Column: DataSheet1.pdf-2-NKX2-2

Genes (42): TAC3, SYCP3, SPIDR, SUZ12, STIM1, SQSTM1, STAT3, TBCE, SRY, TBC1D4, SPRED1, SYCP2, SPARC, SPO11, SOX9, SPR, STK11, TCF21, SRC, SRD5A2, STRA8, STAT5B, TACR3, STAG3, SUPT3H, SYCE1, STAR, STX16, STAU1, SP7, TBP, TAF4B, SULT2A1, SRCAP, TBX1, STPG1, SRA1, SYCP1, SPRY4, STARD8, SPINK5, SRD5A1
Column: DataSheet1.pdf-2-SOX8

Genes (42): CITED2, CYP24A1, CUL3, CLCN2, CREB3L1, COL9A3, CREBBP, CSNK2B, CPEB1, CTDSPL, CRTAP, COL2A1, CHD7, COL9A2, CTSK, CSNK2A2, CLCN5, CP, CISD2, CIDEC, CYP19A1, COL1A1, CLCN7, CITED4, CYP11A1, CYP11B1, CKS2, COL1A2, CUL7, CETP, CYP11B2, CYP1B1, CITED1, COL4A6, CHM, CYP21A2, CTNNB1, CYP17A1, COMP, CSNK2A1, CRIPT, CEP63
Column: DataSheet1.pdf-3-CEP19

Genes (42): HNF1B, HSD3B2, HK3, IRS1, INHBB, INHBA, HS6ST1, IRS2, IFT140, HSD17B4, IL17RD, HSD17B3, INSL3, INHA, INSR, H1-4, IGF2, IGF1R, HSF2, IKBKB, INS, IGSF10, HSD11B2, HNF4A, IYD, HMGA1, HRAS, IHH, HPGDS, HSD11B1, IER3IP1, ANOS1, IGF1, IRX3, IGFALS, IRF6, IGF2BP1, IFITM5, IGSF1, HNF1A, HMGA2, IFT172
Column: DataSheet1.pdf-3-HIF1A

Genes (42): POLR2C, PDGFA, PDE11A, PDE4D, PCYT1A, POLR3H, PGR, POLR3B, PDGFB, PLOD2, PLAGL1, POLD1, POF1B, PDE8B, PDGFRA, PDX1, PEX7, PLXNA1, PPIB, POR, PLIN1, PDE1A, PLS3, PHEX, PDE2A, POMC, PIK3R1, PMS2, PLK4, POU5F1, PER2, PIK3CA, PPARG, PEX1, POU1F1, PDE3B, PDGFRB, PGRMC1, PNPLA6, PITX2, PLAG1, POLR3A
Column: DataSheet1.pdf-3-PCSK9

Genes (42): TNFRSF11B, TMCO1, TSHR, WNT1, TRIP13, TIMM23B, TKT, WFS1, UCP3, THRB, TNFRSF11A, WNK4, WNK1, TRPS1, UGT2B4, TOP3B, TIAL1, TP53, TPO, UBB, UBR2, TMEM127, USP34, VHL, TRIM32, UCP2, UCP1, VDR, WDR11, TEX12, UBE3A, TTC8, TRIM37, USP9X, TDRD1, TGFBR3, TG, TSHB, TGFB3, THRA, TMEM38B, VPS13B
Column: DataSheet1.pdf-3-TCIRG1

Genes (17): DHX37, DKK1, CYP27B1, DACH2, DICER1, CYP26C1, DENND1A, DGCR8, DAZL, DIAPH2, DBH, DHCR7, CYP2R1, DMC1, DHH, CYP27A1, DLK1
Column: DataSheet1.pdf-4-CYP26B1

Genes (17): KATNAL2, KCNJ11, KCNK9, KLF11, KIT, KL, KLLN, KCNJ5, KDM6A, KIF1B, KITLG, KLHL3, KISS1R, KATNBL1, KCNQ1, KHDRBS1, KISS1
Column: DataSheet1.pdf-4-KATNAL1

Genes (17): PRKACG, CAVIN1, PROKR2, PROK2, PRDM1, PTF1A, PRKAR1A, PTHLH, PROP1, PTGDS, PUM2, PTPN11, PTH, PTH1R, PTEN, PRLR, PSMC3IP
Column: DataSheet1.pdf-4-PPP1CB

Genes (17): ZMPSTE24, ZFX, WNT9B, ZBTB20, ZFP57, ZFPM2, WWOX, XPNPEP2, ZGLP1, WNT5A, ZSWIM6, WRN, XRCC4, ZNF276, WT1, ZNRF3, WNT4
Column: DataSheet1.pdf-4-WNT3A

Paper: PMC13785061
